Paper: PMC3499756
Gene lists read by software from the paper's tables and supplementary files (Rummagene). Names were converted to human gene symbols, whatever the organism studied; row order is not kept.

Column: fphar-03-00193.nxml--AKR
Caption: to B[a]P-7,8-dione catalyzed by the same enzyme (Smithgall et al., 1986; Flowers-Geary et al., 199**2**)  Reduction of B[a]P-7,8-dione by human AKRsAKR1A1AKR1B1AKR1B10AKR1C1AKR1C2AKR1C3AKR1C4AKR1D1AKR7A2AKR7A3
Genes (10): AKR1C4, AKR1B10, AKR1C3, AKR1B1, AKR1D1, AKR7A3, AKR1C1, AKR1A1, AKR7A2, AKR1C2
